Paper: PMC6858606
Gene lists read by software from the paper's tables and supplementary files (Rummagene). Names were converted to human gene symbols, whatever the organism studied; row order is not kept.

Column: LSA-2019-00449_TableS3.xlsx-Sheet1-Unnamed_8
Genes (450): AADAT, ABCC10, ABCC4, ABHD17C, ABHD2, ABR, ACADSB, ACOT8, ADAD2, ADAM2, ADARB2, ADGRL4, ADRB1, ADRM1, AGFG2, AGPAT3, AGR2, ALOX15, ALPK3, AMACR, AP2B1, ARFGEF3, ARHGEF26, ARHGEF38, ARID5B, ASTN2, ASXL2, ATP11B, ATP5IF1, ATP6V1G1, BACH2, BAG3, BAIAP2, BCL2L13, BIK, BMP1, C12orf60, C1orf53, C9orf152, CA9, CACNA1C, CACNA1D, CALD1, CAMKK2, CAPG, CAPZB, CASC3, CATSPERE, CAVIN1, CAVIN3, CBLC, CCDC136, CCDC25, CCDC27, CCDC57, CCSER1, CD4, CDC20B, CDC40, CDH13, CDH4, CDKN2AIP, CELSR2, CERS3, CFAP61, CFAP92, CGB7, CHDH, CHTF18, CHURC1-FNTB, CIMIP2C, CLASP1, CNN1, CNOT11, CNTNAP3, COL12A1, COL4A2, COMMD1, COX17, CPEB3, CPLX1, CPNE4, CRADD, CRISPLD2, CRKL, CSGALNACT1, CSTPP1, CTBP1, CYP2R1, CYP3A43, CYP4A11, CYP4Z1, DAZAP1, DCHS1, DCHS2, DDX11, DDX41, DEAF1, DES, DHX36, DLGAP5, DMXL1, DNAH14, DNAH8, DNASE2B, DOCK2, DSC3, DSE, DUOXA2, DUS1L, ECPAS, ELMOD3, EPB41L5, EPHB1, EPHX4, EPN1, ERC1, ERG, ESYT2, ETV6, FADS2, FAM111A, FAM13C, FAM174B, FANCC, FBP2, FBXL7, FBXO22, FGF14, FGFR1OP2, FHAD1, FHDC1, FHOD3, FKBP5, FLAD1, FLNB, FLNC, FMN1, FOLH1, FOXP1, FRMD4A, FYB2, FYN, FZD8, GADD45G, GALNT11, GALNTL6, GBP4, GCNT2, GGCT, GHITM, GLB1L2, GLE1, GLRA3, GLRX2, GOLM1, GPR160, GPR62, GPRIN3, GREM2, GRK2, GSC, GSTM5, GUCY1A1, GUCY2C, H2AJ, HAPLN2, HCFC1, HDAC1, HDAC9, HEBP2, HIBCH, HLA-B, HLCS, HOATZ, HOMER1, HOXD11, HOXD13, ID1, ID4, IDUA, IFNLR1, IGF2, IL15, IL16, IL17B, IMPG1, INF2, IPO4, IRF2BP1, ISX, ITGA3, ITIH5, ITPR1, KATNIP, KCNC2, KCNIP1, KCNJ15, KCNJ3, KCNJ8, KCNMA1, KIF15, KIF3B, KLF12, KRT86, LAMA4, LAMTOR2, LANCL1, LMOD1, LMTK2, LNPK, LRATD1, LRBA, LRIG1, LRRC26, LRRC47, LRRC61, LRRC75A, LRRC8A, LSAMP, LUZP2, MAPRE2, MCF2, MEIS1, MEIS2, MESP1, METAP1D, METRN, METTL17, MFHAS1, MIB2, MID2, MIPOL1, MLPH, MMAA, MMP26, MOB1A, MOSPD3, MPV17, MRPL52, MTA3, MTMR12, MTPN, MYH3, MYH9, MYO15A, MYO6, MYRIP, NAA35, NCEH1, NCS1, NDRG2, NDUFV3, NECAB1, NEK3, NFIA, NFIB, NKX2-3, NMT1, NOTCH4, NR5A2, NRG1, NSMCE2, NT5DC1, NTN1, NUAK1, NUMA1, NUP188, NVL, OLFM4, OR51E2, OSBPL1A, OTP, OXGR1, OXR1, P2RX4, PAPPA, PARP11, PARVA, PATE3, PATE4, PCDH10, PCDH9, PCDHA1, PCED1B, PCP4L1, PDE1C, PDILT, PDLIM5, PEMT, PEX10, PGAP4, PGM5, PHAF1, PHC3, PHF12, PHYHIP, PITPNM3, PKDREJ, PLA2G4C, PLCZ1, PLEKHA4, PLEKHB2, PNKD, POF1B, POLA1, POLR1F, PON1, POTEB2, POTED, PPP3CA, PPP5C, PRDM8, PRR7, PRUNE2, PTGIS, PTPRD, PTPRJ, PTPRM, PTPRT, PXDN, QTGAL, RAB26, RAD51B, RAI1, RALB, RALGDS, RALGPS2, RAP1GAP, RBM47, REPS2, RETREG2, RIMS1, RNASE2, RNASE3, RNF157, RNF32, ROGDI, RTN4RL2, RYR3, S100A4, S100A6, SAR1B, SCGB3A1, SCTR, SENP2, SEPTIN9, SH3PXD2A, SH3RF1, SIM2, SLC12A7, SLC2A12, SLC2A9, SLC30A9, SLC35B4, SLC38A9, SLC45A2, SLC45A3, SLC45A4, SLC49A3, SLC4A4, SLC5A8, SLC5A9, SLC71A2, SMARCAD1, SMTN, SNAI2, SNCAIP, SNX10, SNX24, SORBS2, SOWAHA, SOX13, SPINK5, SPOCK3, SPOP, SREBF1, SSH1, ST18, ST3GAL5, ST6GALNAC2, ST8SIA6, STARD3NL, STEAP2, STEAP4, SUPT3H, SYN2, SYNPO, SYNPO2, TAF5, TBCD, TCEAL2, TCEAL6, TDRD1, TERF1, TFRC, THUMPD2, THYN1, TIMM44, TMED7-TICAM2, TMEFF2, TMEM196, TMEM200B, TMEM218, TMEM268, TMEM51, TMEM92, TMPRSS2, TNFSF10, TNRC6B, TNS1, TNS4, TPD52L2, TPM2, TPM4, TPO, TRAF3IP2, TRIM36, TRPV4, TSBP1, TSPAN15, TTC6, TTLL5, TUBB6, TUT7, TXNDC12, TXNRD2, UAP1, UBE2N, UGGT2, UNC5C, USP47, VANGL1, VIPR1, VPS13D, VPS26B, VPS9D1, WNT10A, WNT6, WWOX, ZFP2, ZFP3, ZIC5, ZNF217, ZNF296, ZNF320, ZNF350, ZNF551, ZNF649, ZSWIM7

Column: LSA-2019-00449_TableS5.xlsx-Contigs_ref_genes-Unnamed_7
Genes (9): ABCC4, CTBP1, DLX1, FBP2, FBXL7, PDLIM5, PRUNE2, PXDN, TPO

Column: LSA-2019-00449_TableS2.xlsx-contiguous_contigs-HUGO_ID_as_gene
Genes (41): ABCC4, ALPK3, ATP5IF1, CDH13, CPLX1, CTBP1, DLX1, ERGIC1, FBP2, FBXL7, GASK1B, GLYATL1, GLYATL1B, GOLM1, IMPG1, KLHL23, MIPOL1, PDLIM5, PHC3, PIP5K1B, PMEPA1, POU2AF3, PPP3CA, PRUNE2, RAB17, RELN, RER1, RHPN2, RNF32, SLC45A3, SNX10, STEAP1, STEAP2, STEAP4, TEX2, TMEM79, TPO, TRIM37, TXNRD2, UNC5C, ZNF177

Column: LSA-2019-00449_TableS2.xlsx-unmapped_contigs-HUGO_ID_as_gene
Genes (5): ERBB4, GLYATL1, PDLIM5, VTI1A, ZNF442

Column: LSA-2019-00449_TableS4.xlsx-pvalue_0_01-gene_name
Genes (2123): ABCA1, ABCC4, ABCE1, ABCG1, ABCG2, ABO, ACACA, ACACB, ACAD8, ACE2, ACKR1, ACKR3, ACKR4, ACOT11, ACOX2, ACRV1, ACSBG1, ACSBG2, ACSF2, ACSL4, ACSM1, ACSM6, ACSS1, ACTA2, ACTC1, ACTG2, ACVRL1, ADA, ADAM2, ADAM21, ADAM33, ADAM7, ADAM9, ADAMTS1, ADAMTS10, ADAMTS18, ADAMTS4, ADAMTS5, ADAMTS8, ADAMTSL1, ADAMTSL4, ADAMTSL5, ADARB2, ADCY5, ADCYAP1R1, ADGRA2, ADGRB1, ADGRB2, ADGRD1, ADGRD2, ADGRG3, ADM5, ADORA2B, ADRA1B, ADRA1D, ADRA2A, ADRA2B, ADSL, ADSS1, AFAP1L2, AFF2, AGBL1, AGMAT, AIFM3, AIMP2, AJUBA, AK5, AKAP12, AKR1B1, AKR1B10, ALAD, ALDH1L2, ALDH3A1, ALDH3B2, ALG6, ALOX12, ALOX15, ALPL, ALS2CL, ALX4, AMACR, AMIGO2, AMN, AMT, ANAPC5, ANGPT1, ANGPTL1, ANGPTL3, ANKDD1A, ANKRD30A, ANKRD33B, ANKRD34B, ANKRD35, ANKRD53, ANKRD65, ANKRD66, ANLN, ANO1, ANO4, ANP32E, ANTXR1, ANXA1, ANXA2, ANXA6, ANXA8, ANXA8L1, AOC1, AOC3, AOX1, AP4S1, APBA1, APCDD1L, APEX1, APOB, APOBEC3C, APOBEC3D, APOBEC3F, APOBEC3G, APOC1, APOF, APOL1, AQP1, AQP2, AQP3, AQP7, AQP9, AREG, ARHGAP11A, ARHGAP23, ARHGDIG, ARHGEF19, ARHGEF2, ARHGEF25, ARHGEF26, ARHGEF38, ARHGEF40, ARK2C, ARL14, ARL4D, ARMC3, ARMC6, ARMCX1, ARSH, ARSI, ARTN, ASB2, ASCL2, ASF1B, ASNS, ASPA, ASPM, ASPN, ATAD3C, ATCAY, ATOH1, ATP10B, ATP11B, ATP1A2, ATP1A4, ATP1B1, ATP1B2, ATP2B4, ATP6V0A4, ATP6V0D2, ATP6V1G3, ATP8A2, ATRNL1, AURKA, AURKB, AVPI1, AXL, B3GAT1, B3GNT8, B3GNT9, B4GALNT1, BAIAP3, BATF, BATF2, BBOX1, BCAM, BCAN, BCL7C, BCO2, BDH2, BDKRB2, BDNF, BEGAIN, BEND4, BEND5, BEST1, BHMT2, BICD1, BIN1, BIRC5, BLACAT1, BLM, BLTP2, BMAL2, BMERB1, BMP1, BMP4, BMP5, BNC1, BNIP2, BNIPL, BOP1, BPHL, BRI3BP, BRINP1, BRME1, BSND, BST1, BST2, BTF3L4, BTG3, BTN2A1, BUB1, BUB1B, BYSL, BZW2, C10orf95, C11orf87, C11orf91, C11orf96, C12orf75, C14orf180, C15orf62, C16orf82, C16orf89, C1QL1, C1QL4, C1QTNF1, C1orf53, C1orf54, C22orf15, C2CD4B, C2CD4C, C2orf72, C4orf50, C8orf88, C9orf152, CA11, CA14, CABP1, CABS1, CACNA1D, CACNB1, CADM1, CADM3, CALHM2, CALML3, CAMK1G, CAMK2A, CAMK2B, CAMKK2, CAND2, CAPG, CAPN12, CAPN8, CAPNS2, CARD16, CARMIL3, CARNMT1, CARTPT, CASKIN1, CASP1, CASQ1, CAV1, CAV2, CAVIN1, CAVIN2, CAVIN3, CBARP, CBLN4, CBX2, CBX3, CBX7, CBX8, CCDC110, CCDC138, CCDC181, CCDC190, CCDC28B, CCDC34, CCDC69, CCDC73, CCDC78, CCDC8, CCDC80, CCDC82, CCDC83, CCDC85A, CCDC89, CCK, CCKBR, CCL14, CCL20, CCL21, CCN6, CCNA2, CCNB1, CCNB2, CCND2, CCNI2, CCT3, CD177, CD1D, CD200, CD207, CD248, CD300E, CD300LG, CD40, CD59, CD7, CD79A, CD79B, CDC14C, CDC20, CDC25C, CDC42EP3, CDC42EP4, CDC45, CDCA2, CDCA3, CDCA5, CDCA8, CDH22, CDH23, CDH3, CDHR1, CDK1, CDK18, CDK5R1, CDK7, CDKN1C, CDKN2A, CDKN3, CEACAM3, CEACAM6, CEACAM7, CEBPB, CELSR3, CEND1, CENPE, CENPF, CENPM, CENPO, CENPU, CEP55, CEP68, CERCAM, CERK, CERS1, CES1, CFAP221, CFAP43, CFAP46, CFD, CFH, CFL2, CFP, CGREF1, CH25H, CHD1L, CHML, CHMP4C, CHN2, CHP2, CHRDL1, CHRM3, CHRNA4, CHRNB1, CHST2, CHST3, CHST6, CIDEB, CIDEC, CIMAP1B, CIMIP6, CITED4, CKAP2L, CLC, CLCA2, CLCA4, CLCNKB, CLDN2, CLDN5, CLDN8, CLEC10A, CLEC18A, CLEC20A, CLEC3A, CLEC4M, CLIC3, CLIC4, CLIC6, CLIP2, CLIP3, CLMB, CLMP, CLU, CLXN, CMTM1, CMTM2, CMTM4, CMTM5, CNKSR2, CNKSR3, CNN1, CNPY4, CNR1, CNRIP1, CNTFR, CNTN2, CNTNAP1, COL10A1, COL12A1, COL13A1, COL16A1, COL17A1, COL18A1, COL27A1, COL28A1, COL4A6, COL5A1, COL5A3, COL6A1, COL6A2, COL7A1, COL9A1, COPZ2, CORO1C, CORO2B, COX16, COX5A, COX7A1, CPA6, CPAMD8, CPNE4, CPNE5, CPNE6, CPNE7, CPSF4L, CPT1C, CPXM1, CRABP2, CRIP3, CRISP1, CRISPLD2, CRTAC1, CRTAP, CRYAB, CRYBG2, CSF1, CSF2, CSF3, CSF3R, CSPG4, CSPG5, CSRP1, CSRP2, CST2, CST7, CSTA, CTF1, CTHRC1, CTSH, CX3CL1, CXCL1, CXCL12, CXCL13, CXCL17, CXCL2, CXCL6, CXCL8, CXCR1, CXCR2, CXCR5, CXXC4, CYB561D2, CYBA, CYGB, CYP24A1, CYP26C1, CYP27C1, CYP2B6, CYP2E1, CYP2J2, CYP2W1, CYP3A5, CYP3A7, CYP3A7-CYP3A51P, CYP4A22, CYP4B1, CYP4F12, CYP4F22, CYP4F3, CYP4F8, CYP4Z1, CYS1, CYTH3, CYTL1, DAAM2, DACT1, DACT3, DAPK1, DBF4, DBNDD1, DBNDD2, DBX2, DCN, DCUN1D5, DDIT4, DDO, DDX25, DEFA6, DEFB1, DEFB131A, DEFB132, DENND2B, DENND2C, DEPDC1B, DES, DGKG, DHFR, DIAPH3, DIO3, DIPK1B, DIRAS3, DISP3, DKK1, DKK3, DLG4, DLGAP5, DLK2, DLX1, DLX2, DLX3, DMBT1, DMC1, DMKN, DMPK, DMRT2, DNAAF5, DNAH5, DNAI3, DNAJB4, DNAJB5, DNAJC10, DNASE1L3, DOC2B, DOK4, DOK7, DPT, DPYSL2, DRC11, DRD1, DRD2, DSC3, DSCAML1, DSG3, DUOX1, DUOX2, DUOXA1, DUOXA2, DUS1L, DUSP15, DUSP2, DUSP26, E2F5, E2F8, EBF2, ECI2, ECM1, ECRG4, ECSCR, ECT2, EDAR, EDDM13, EDDM3A, EDEM3, EDIL3, EDN2, EDN3, EDNRB, EDRF1, EEF1E1, EEF2, EFEMP1, EFEMP2, EFHD1, EFL1, EFNB1, EFS, EGFL6, EHD2, EID3, EIF2A, EIF2AK1, EIF2S3, EIF3B, EIF4EBP1, ELANE, ELAVL2, ELAVL3, ELF4, ELFN1, ELMOD1, EMB, EMILIN3, EMP3, EMX2, EN2, ENDOU, ENHO, ENTPD3, ENTPD5, ENTR1, EOGT, EPB41, EPCAM, EPHA10, EPHA2, EPHA6, EPHX3, EPPIN, EPRS1, EPS8L3, ERCC6L, EREG, ERG, ERGIC1, ERN2, ERVH48-1, ERVV-1, ESCO2, ESPNL, ESRP1, ESRP2, ETNK2, ETS2, EVA1A, EVPLL, EVX1, EVX2, EXO1, EXOSC5, EZH2, F10, F2R, F2RL2, F5, F7, FABP3, FABP5, FABP7, FADS1, FAM107A, FAM110C, FAM110D, FAM111B, FAM124B, FAM162B, FAM163A, FAM167A, FAM181B, FAM221A, FAM222A, FAM227A, FAM229B, FAM237B, FAM47E, FAM76A, FAM90A1, FASN, FAT2, FAT3, FAXDC2, FBF1, FBLN2, FBP1, FBXL8, FBXO17, FBXO2, FBXW9, FCAR, FCER1A, FCGBP, FCGR3B, FCGRT, FER1L5, FERMT2, FES, FEZ1, FGF11, FGF2, FGFBP1, FGFBP2, FGFR1, FGFR2, FGFRL1, FGG, FH, FHAD1, FHL1, FHL2, FHL3, FLNA, FLNC, FLRT3, FLT3LG, FMO5, FNDC10, FNDC4, FNDC5, FOLR1, FOSL1, FOXA2, FOXD1, FOXF1, FOXI1, FOXM1, FOXQ1, FPR2, FRMD6, FRMD7, FRMPD3, FSTL3, FTCDNL1, FUT2, FUT3, FXYD1, FXYD2, FXYD5, FXYD6, FXYD6-FXYD2, FZD8, G0S2, GABARAPL1, GABPB1, GABRA3, GABRB3, GABRE, GAL, GALNT1, GALNT6, GALNT7, GALNT9, GALNTL6, GART, GAS1, GAS6, GASK1B, GATA3, GATA5, GATM, GBGT1, GBP1, GBP2, GBP4, GBP6, GCKR, GCNT1, GCNT3, GCNT4, GDF1, GDF10, GDF15, GDPD1, GDPD4, GFRA1, GFRA2, GGA2, GGCT, GGT6, GIMAP1-GIMAP5, GIMAP5, GIPC2, GIPC3, GIPR, GJA1, GJA9, GJB1, GJB3, GJB4, GJB5, GJC1, GJC2, GLB1L3, GLDN, GLIS1, GLIS2, GLYATL1, GMNC, GNAI1, GNAZ, GNB2, GNB3, GNG11, GNL2, GNRH2, GOLM1, GPAT3, GPD1L, GPHA2, GPR150, GPR153, GPR15LG, GPR160, GPR162, GPR62, GPR87, GPR88, GPRASP1, GPRC5B, GPRC5D, GPRC6A, GPSM3, GPT, GPX2, GPX3, GPX8, GREM2, GRIK5, GRIN3A, GRM3, GRP, GRPR, GSTA1, GSTA2, GSTM1, GSTM2, GSTM3, GSTM4, GSTM5, GSTP1, GTSE1, GUCY1A1, GYPC, H1-1, H2AC14, H2AC16, H2AC25, H2BC15, H3-7, H3C14, H3C2, H4C4, H4C6, HAAO, HABP4, HACD1, HACD4, HAGHL, HAND2, HAP1, HAPLN1, HAPLN2, HAPLN3, HAS2, HAS3, HASPIN, HBA1, HBA2, HBB, HCAR2, HCAR3, HDC, HDHD5, HES5, HEXIM1, HEY2, HFE, HHIPL2, HIF3A, HIPK3, HJURP, HLA-A, HLA-DMB, HLA-E, HLA-F, HLTF, HMGCLL1, HMGN4, HMMR, HOGA1, HOXB4, HOXB6, HOXB8, HOXC4, HOXC5, HOXC6, HOXD10, HOXD11, HOXD12, HOXD13, HOXD9, HP, HPCAL4, HPD, HPDL, HPN, HPR, HR, HRH2, HS3ST6, HSD11B1, HSD17B13, HSD17B2, HSPA4L, HSPB2, HSPB3, HSPB6, HSPB7, HSPB8, HSPD1, HTR1B, HTR2A, HTRA1, HVCN1, HYDIN, IAPP, IARS1, ICAM2, ICAM4, ID1, ID3, ID4, IER3, IER5, IFFO1, IFFO2, IFI27L2, IFIT2, IFIT3, IFIT5, IFITM1, IFITM10, IFITM2, IFITM3, IFNE, IGF2, IGF2BP2, IGFBP4, IGFBP6, IGSF1, IKBIP, IL12A, IL13, IL1A, IL1B, IL1R2, IL1RN, IL20, IL22RA1, IL22RA2, IL27RA, IL33, IL6, IMPDH2, INAVA, INHBE, INKA1, INKA2, INMT, INS-IGF2, INSM1, INSRR, INSYN1, INSYN2A, INTS13, IP6K3, IPO4, IQANK1, IQGAP3, IQSEC3, IRAG1, IRF8, IRX5, ISL2, ISYNA1, ITGA2B, ITGA3, ITGA5, ITGA7, ITGA8, ITGA9, ITGB1BP2, ITGB3, ITGB4, ITGB6, ITGBL1, ITM2C, ITPKA, ITPKC, ITPRIPL1, IVL, JAK3, JAM3, JDP2, JPH2, JPH4, KANK2, KANK3, KCNAB1, KCNF1, KCNG3, KCNH3, KCNH4, KCNH5, KCNH8, KCNIP3, KCNJ11, KCNJ15, KCNJ16, KCNJ8, KCNK3, KCNMB1, KCNMB3, KCNS1, KCNS2, KCTD14, KCTD17, KCTD19, KIAA0319, KIAA0408, KIAA0513, KIAA1549, KIAA1614, KIF11, KIF14, KIF18B, KIF20A, KIF25, KIF26A, KIF4A, KIF4B, KIF9, KIFC3, KIRREL1, KITLG, KLB, KLF5, KLHL10, KLHL14, KLHL30, KLHL35, KLHL8, KLK1, KLK12, KLK15, KNL1, KNSTRN, KRT13, KRT14, KRT15, KRT16, KRT17, KRT222, KRT23, KRT24, KRT36, KRT4, KRT5, KRT6A, KRT6C, KRT7, KRTAP13-2, KRTAP20-4, KRTDAP, KSR1, KY, L1CAM, L1TD1, L3MBTL4, LAMB3, LAMP3, LAPTM4B, LARS1, LASP1NB, LAYN, LCAT, LCLAT1, LCN10, LCN6, LDB3, LEMD1, LEO1, LFNG, LGALS1, LGALS3BP, LGALS4, LGALS7B, LGI3, LGI4, LGR6, LHFPL1, LIF, LILRA5, LIN7A, LIN7B, LINGO2, LIPC, LIPE, LIPG, LMO2, LMO4, LMOD1, LMX1B, LONRF3, LRIG1, LRP4, LRRC3B, LRRC4, LRRIQ1, LSMEM2, LTBP4, LTK, LURAP1, LUZP2, LXN, LY6D, LY6E, LY6G6D, LYVE1, M1AP, MACROD1, MAGEC2, MAGEE2, MAK, MAL, MAL2, MAN2B1, MANEAL, MAP1A, MAP2K6, MAP3K15, MAP3K21, MAPK6, MAPT, MARCHF11, MARCKSL1, MARVELD1, MARVELD2, MASP1, MAT2B, MATK, MATR3, MBOAT2, MBP, MCAM, MCF2, MCMDC2, MCOLN2, MCRIP2, MDGA1, MDH2, MED21, MELK, MET, METAP1D, METTL26, MEX3A, MFSD2A, MGARP, MGAT3, MGAT4A, MGAT4C, MGST3, MICAL2, MINDY4B, MIX23, MKI67, MKNK1, MLC1, MLXIPL, MMP14, MMP26, MMP8, MMRN1, MN1, MNX1, MOB1A, MOB3C, MORC1, MPP2, MPZ, MPZL2, MR1, MRC2, MRGPRF, MRO, MROH7, MRPL12, MRPL3, MRPS35, MRRF, MS4A8, MSLN, MSMB, MSMO1, MSN, MST1R, MT1A, MT1X, MTARC1, MTCL3, MTHFD2, MTMR11, MUC15, MUC17, MUC20, MUC21, MUC4, MUC5AC, MUSTN1, MXRA7, MYBL2, MYCN, MYEF2, MYEOV, MYH11, MYH6, MYL3, MYL5, MYL6, MYL6B, MYL9, MYLK, MYO15A, MYO3A, MYO6, MYOF, MYOT, MYRIP, MYZAP, NAALAD2, NAALADL1, NAB2, NACAD, NAP1L3, NAPEPLD, NAT2, NBL1, NCAM1, NCAPG, NCAPH, NCCRP1, NCMAP, NCR1, NCS1, NDC1, NDNF, NDP, NDRG2, NDRG4, NDUFV2, NEFL, NEFM, NEK2, NEK3, NEK5, NES, NET1, NETO2, NEURL3, NEXN, NFATC4, NFE2, NFE2L3, NFKBIA, NGFR, NGRN, NHLH2, NID1, NIPAL4, NIT2, NKAIN1, NKAPL, NKD2, NKPD1, NKX2-1, NKX2-2, NKX2-3, NLE1, NLGN3, NLRP1, NLRP12, NLRP14, NLRP8, NLRP9, NME1, NME1-NME2, NME2, NMI, NOA1, NOB1, NOG, NOL4, NOS1, NOS2, NOTCH1, NOX4, NPAP1, NPM1, NPPC, NPR2, NPW, NPY1R, NRCAM, NRG2, NRK, NRTN, NSF, NSG1, NT5C, NT5C1A, NT5E, NTF4, NTN1, NTNG2, NTRK3, NUDT17, NUDT8, NUF2, NUP210, NUSAP1, NXPE1, NXPE3, NXPE4, NXPH1, NYAP1, NYNRIN, OBSCN, OCA2, OCLN, OIP5, OLFM4, OLFML1, OLFML2A, ONECUT2, OPCML, OPN3, OR2C3, OR51A7, OR51C1, OR51E2, OR51F2, OR51L1, OR51T1, ORM1, OSM, OSR1, OSR2, OTUB2, OTX1, OXER1, P2RX6, P2RY2, P3H3, P4HB, PABPC4, PADI1, PADI3, PAEP, PAGE4, PAH, PAICS, PAK5, PALM3, PAOX, PAPLN, PAQR5, PAQR7, PARP3, PATE1, PATE4, PAX2, PBK, PCCB, PCDH15, PCDH8, PCDHB10, PCDHB11, PCDHB16, PCDHB3, PCDHB8, PCDHB9, PCLAF, PCP4L1, PCSK6, PDCD2L, PDE1A, PDE1C, PDE2A, PDE4A, PDGFRA, PDILT, PDK1, PDLIM1, PDLIM5, PDLIM7, PDPN, PEG10, PEG3, PENK, PEX10, PGAP1, PGAP4, PGAP6, PGF, PGGHG, PGM5, PGRMC1, PHAF1, PHF12, PHF19, PHGR1, PHLDA3, PHLDB1, PHYHIP, PI16, PIGW, PIK3C2G, PIMREG, PINLYP, PITX1, PKD1L2, PKIB, PKIG, PKN1, PLA1A, PLA2G1B, PLA2G2C, PLA2G3, PLA2G4D, PLAAT5, PLAC8, PLAC9, PLAG1, PLAT, PLBD1, PLCB4, PLCD3, PLEKHA2, PLEKHA4, PLEKHG5, PLEKHH2, PLEKHO1, PLEKHO2, PLEKHS1, PLK1, PLK3, PLLP, PLP1, PLP2, PLPP7, PLPPR1, PLS3, PMP22, PMS2, PNCK, PNMA8A, PNMA8B, PNMT, PNPT1, PODN, PODXL2, POLD2, POLR1B, POLR1D, POMC, PON2, POPDC2, POPDC3, POSTN, POTEB, POTEB2, POTEB3, POU2AF1, POU2F3, POU3F1, POU3F3, POU5F1B, PPAT, PPIC, PPM1E, PPM1M, PPP1R12C, PPP1R14A, PPP1R14B, PPP1R18, PPP1R1A, PPP1R3A, PPP1R3C, PPP1R9A, PPP3R2, PRAME, PRC1, PRDM16, PRDM8, PRELID3B, PREX1, PRG2, PRIMA1, PRKCB, PRKX, PRM1, PRM2, PRNP, PRODH, PROK2, PROM1, PRPH, PRPH2, PRR11, PRR16, PRR36, PRRG3, PRRG4, PRRX2, PRSS35, PRSS50, PRTFDC1, PSCA, PSD2, PTGDS, PTGER2, PTGIS, PTGS1, PTH1R, PTP4A2, PTPRH, PTPRN2, PTPRT, PTRHD1, PTTG1, PTX3, PUS7, PYCARD, PYCR1, PYGM, PYY, QPRT, QSOX1, QSOX2, RAB17, RAB19, RAB30, RAB34, RAB37, RAB3B, RAB3D, RAB9B, RAC2, RAC3, RAD51AP1, RADX, RAET1E, RAET1G, RALB, RALGAPA2, RANBP2, RAP1GAP, RAP1GAP2, RAPGEF5, RAPGEFL1, RARG, RARRES1, RARRES2, RASA4, RASA4B, RASAL1, RASGRF1, RASGRP2, RASIP1, RASL12, RASSF5, RBBP8, RBM38, RBP1, RCC1, RCOR2, REEP2, REPS2, RFLNA, RFX4, RGN, RGS10, RGS13, RGS9, RHBDL2, RHBDL3, RHCG, RHEX, RHOQ, RHPN1, RIIAD1, RILPL2, RIMKLA, RIN1, RINT1, RIOX2, RIPK3, RNASE7, RNASEL, RND2, RND3, RNF112, RNF125, RNF183, RNF207, RNF43, ROM1, ROPN1B, RPGRIP1, RPL13A, RPL22L1, RPL36A, RPP40, RPRM, RPRML, RRAD, RRAS, RRM2, RSPH1, RSPH14, RTN4RL2, RUVBL1, RXRG, RYR1, S100A12, S100A14, S100A16, S100A2, S100A3, S100A4, S100A6, S100A8, S100A9, S100B, S1PR1, S1PR2, S1PR3, S1PR5, SAA1, SAAL1, SACK1A, SACK1B, SACK1C, SAMD11, SAMD14, SAMD5, SBK1, SBSPON, SCARA3, SCARA5, SCEL, SCGB1A1, SCGB2A1, SCGB3A1, SCIN, SCN2B, SCN4A, SCN4B, SCN5A, SCNN1B, SCPEP1, SCRN1, SDC1, SDC4, SDHAF3, SDK1, SDR16C5, SEC14L4, SEC14L6, SEH1L, SELENOM, SELL, SEMA3B, SEMG1, SEMG2, SERGEF, SERP2, SERPINA11, SERPINA5, SERPINB1, SERPINB10, SERPINB13, SERPINB2, SERPINB3, SERPINB4, SERPINB7, SERPINF1, SERPING1, SFRP4, SFXN4, SGCA, SGCB, SGO1, SH2D7, SH3BP5, SH3GL3, SH3PXD2B, SH3RF1, SHANK1, SHC3, SHE, SHISA8, SHMT2, SIM1, SIM2, SIX2, SIX4, SKA1, SKA3, SKIDA1, SLC10A5, SLC12A4, SLC12A8, SLC14A1, SLC16A14, SLC16A3, SLC16A4, SLC16A5, SLC17A4, SLC18A2, SLC19A1, SLC1A6, SLC22A17, SLC25A10, SLC25A33, SLC25A40, SLC25A42, SLC25A48, SLC25A5, SLC26A1, SLC26A6, SLC2A9, SLC35D4, SLC35E4, SLC35F3, SLC37A3, SLC38A11, SLC38A3, SLC38A5, SLC39A2, SLC43A1, SLC45A2, SLC46A2, SLC47A1, SLC4A8, SLC51A, SLC52A1, SLC52A3, SLC5A8, SLC6A19, SLC6A2, SLC7A1, SLC7A11, SLC8A2, SLC9B2, SLCO1A2, SLCO4C1, SLFN11, SLFN12, SLFN13, SLFN5, SLIT1, SLITRK6, SLMAP, SLPI, SMARCC1, SMARCD3, SMIM10, SMIM10L2B, SMIM22, SMIM28, SMIM5, SMKR1, SMOC1, SMOC2, SMPDL3B, SMTN, SMTNL2, SNAI2, SNAPC1, SNCG, SNX10, SORCS2, SOWAHA, SOX15, SOX17, SOX4, SOX7, SP5, SP6, SPARCL1, SPART, SPATA22, SPATS2, SPC24, SPDEF, SPDL1, SPEG, SPG21, SPIN4, SPINK1, SPINK2, SPMIP5, SPMIP8, SPON1, SPON2, SPRR3, SPRY2, SPSB4, SPTBN5, SPZ1, SRL, SRM, SRPX, SRRM3, SRRM4, SSBP1, SSC5D, SST, SSTR2, ST3GAL1, ST3GAL5, ST6GALNAC2, ST6GALNAC4, STAC, STAC2, STARD8, STAT5A, STC1, STEAP3, STEAP4, STIL, STING1, STOM, STOX2, STRIT1, STX19, STYXL1, SULF2, SULT2B1, SV2A, SV2B, SVOPL, SYBU, SYDE1, SYNC, SYNDIG1, SYNE3, SYNJ2BP-COX16, SYNPO, SYP, SYT11, SYT16, SYT8, TAAR1, TACC1, TAF1D, TAF4B, TAGLN, TAMALIN, TBC1D2, TBC1D30, TBX4, TBX5, TBX6, TCEAL2, TCEAL5, TCEAL6, TCF21, TDG, TDP2, TDRD1, TDRD12, TEC, TENT5B, TESMIN, TEX26, TFB2M, TFF1, TFF3, TGFB1I1, TGFB3, TGFBR3L, TGM1, TGM3, TGM5, THBD, THBS4, TICRR, TIMM9, TIMP1, TIMP3, TIMP4, TINAGL1, TIPE3, TK1, TLCD1, TLDC2, TLE2, TMA16, TMCC2, TMED3, TMEM106A, TMEM116, TMEM132A, TMEM132C, TMEM139, TMEM144, TMEM14C, TMEM154, TMEM170A, TMEM176A, TMEM178A, TMEM196, TMEM200B, TMEM200C, TMEM210, TMEM213, TMEM221, TMEM229A, TMEM237, TMEM268, TMEM269, TMEM35A, TMEM37, TMEM40, TMEM45A, TMEM51, TMIE, TMPRSS11A, TMPRSS11D, TMPRSS12, TMPRSS4, TMSB15A, TMTC4, TNFAIP2, TNFAIP3, TNFRSF25, TNNC2, TNS1, TNS4, TOM1L1, TOP2A, TOR1AIP1, TOR4A, TOX3, TP53AIP1, TP53INP1, TP63, TPBG, TPM1, TPM2, TPPP2, TPX2, TRAF3IP2, TRAP1, TREML2, TRHDE, TRIB2, TRIM17, TRIM22, TRIM29, TRIM31, TRIM36, TRIM37, TRIM59, TRIM61, TRIM63, TRIM71, TRIP10, TRIP13, TRIP6, TRNP1, TRO, TROAP, TRPA1, TRPC3, TRPM4, TRPV3, TSACC, TSLP, TSPAN1, TSPAN11, TSPAN13, TSPAN18, TSPAN4, TSPYL2, TTC22, TTC36, TTK, TTLL12, TUBA4A, TUBB2A, TUBB3, TUBB6, TUBG2, TULP1, TVP23A, TWIST1, TWIST2, TWSG1, TXLNB, TXNDC5, UAP1, UBA7, UBE2C, UBE2T, UBXN10, UCK2, UGT2B4, UGT2B7, UGT3A1, ULBP1, UNC13D, UNC5A, UNC5B, UPK1A, UPK1B, USP2, USP44, USP6, VAMP5, VAV1, VGLL1, VIM, VIPR2, VMO1, VSIR, VSNL1, VSTM2A, VSTM2L, VSTM4, VSX1, VTCN1, VWA5A, VWCE, WASF3, WASHC2A, WDR12, WDR3, WDR43, WFDC1, WFDC2, WNT10A, WNT2B, WNT3A, WNT4, WNT6, WNT9B, WSB2, XAF1, XKR5, XPNPEP2, XPOT, XYLB, YPEL1, YWHAQ, ZBED4, ZBTB47, ZCCHC12, ZCCHC18, ZDHHC23, ZDHHC9, ZFAND1, ZFP36L1, ZFP62, ZFP69B, ZFTA, ZIC2, ZIC5, ZIM2, ZMYND10, ZMYND8, ZNF114, ZNF121, ZNF138, ZNF146, ZNF154, ZNF157, ZNF185, ZNF195, ZNF208, ZNF253, ZNF3, ZNF30, ZNF34, ZNF350, ZNF442, ZNF454, ZNF469, ZNF483, ZNF485, ZNF488, ZNF511, ZNF536, ZNF577, ZNF660, ZNF664, ZNF676, ZNF695, ZNF711, ZNF728, ZNF737, ZNF774, ZNF804B, ZNF850, ZNF853, ZNF879, ZNF98, ZNF99, ZP1, ZP3, ZSCAN2, ZSCAN4, ZWILCH

Column: LSA-2019-00449_TableS4.xlsx-PCG-gene_name
Genes (425): ABCC4, ACACA, ACAD8, ACRV1, ACSM1, ADAM2, ADAM21, ADAM7, ADARB2, ADRA2A, AGMAT, AIMP2, AK5, ALDH3B2, ALOX15, ALX4, AMACR, ANGPTL3, ANKRD30A, ANKRD34B, ANKRD66, ANLN, APBA1, APOC1, APOF, ARHGDIG, ARHGEF26, ARHGEF38, ARMC3, ARSH, ASF1B, ASPM, ASPN, ATOH1, ATP8A2, AURKA, AURKB, B3GAT1, BAIAP3, BCAM, BEND4, BICD1, BIRC5, BLM, BUB1, BUB1B, C10orf95, C1orf53, C2CD4C, C2orf72, CACNA1D, CADM1, CAMK2B, CAMKK2, CASKIN1, CBX2, CBX8, CCDC110, CCDC78, CCDC83, CCNA2, CCNB1, CCNB2, CDC20, CDC25C, CDC45, CDCA2, CDCA3, CDCA5, CDCA8, CDK1, CDK5R1, CDKN2A, CDKN3, CELSR3, CENPE, CENPF, CENPM, CENPU, CEP55, CERS1, CGREF1, CHN2, CHRM3, CKAP2L, CLDN8, CLEC18A, CNKSR2, COL10A1, COL12A1, COL28A1, CPNE4, CPNE7, CSPG5, CST2, CTHRC1, CXXC4, CYP26C1, CYP2J2, DBNDD1, DEFA6, DEPDC1B, DIAPH3, DISP3, DLGAP5, DLX1, DLX2, DNAH5, DNAI3, DNAJC10, DUS1L, E2F8, EBF2, ECT2, EDEM3, EDRF1, EIF4EBP1, ELAVL2, EN2, ENTPD5, EPCAM, EPHA10, EPHA6, ERCC6L, ERG, ESCO2, EXO1, EXOSC5, EZH2, F2R, F2RL2, F5, FABP5, FAM111B, FAM221A, FAM222A, FAM237B, FASN, FBP1, FGFRL1, FMO5, FNDC10, FOXD1, FOXM1, FRMPD3, FTCDNL1, FZD8, GABRB3, GAL, GALNT7, GASK1B, GCNT1, GDF1, GDF15, GDPD1, GGCT, GJB1, GLB1L3, GLYATL1, GMNC, GNAI1, GOLM1, GPR160, GPRC5D, GREM2, GRIN3A, GRPR, GTSE1, GUCY1A1, H2AC14, H2AC16, H2AC25, H2BC15, H3C14, H3C2, HAGHL, HASPIN, HEY2, HJURP, HLA-DMB, HMMR, HOXC4, HOXC5, HOXC6, HPN, IAPP, IMPDH2, INSM1, IQANK1, IQGAP3, ITGBL1, KCNG3, KCNH8, KCNJ11, KIAA1549, KIF11, KIF14, KIF18B, KIF20A, KIF25, KIF4A, KIF4B, KIF9, KLB, KLHL35, KLK12, KLK15, KNL1, KRTAP20-4, LCLAT1, LFNG, LIN7A, LMX1B, LRIG1, LRRIQ1, LUZP2, MAGEC2, MAK, MANEAL, MAP2K6, MARCHF11, MARCKSL1, MATK, MBOAT2, MCMDC2, MCOLN2, MELK, MEX3A, MICAL2, MKI67, MMP26, MNX1, MS4A8, MTARC1, MTHFD2, MYBL2, MYO6, MYRIP, NCAPG, NCAPH, NEK2, NEK5, NETO2, NFE2L3, NKAIN1, NKX2-1, NKX2-2, NKX2-3, NLRP12, NLRP8, NOL4, NOX4, NPW, NRCAM, NUDT8, NUF2, NUSAP1, NXPH1, OCLN, OIP5, ONECUT2, OR51A7, OR51E2, OR51F2, OR51L1, OR51T1, OTX1, PAOX, PBK, PCDHB10, PCDHB11, PCDHB16, PCDHB3, PCDHB8, PCDHB9, PCLAF, PCSK6, PDE1A, PDLIM5, PEX10, PHGR1, PIMREG, PKIB, PLA1A, PLA2G1B, PLCB4, PLEKHS1, PLK1, PLPPR1, PODXL2, POPDC3, POSTN, POTEB, POTEB2, POTEB3, POU5F1B, PPAT, PPM1E, PPP1R14B, PPP1R3A, PPP1R9A, PPP3R2, PRAME, PRC1, PRR11, PRR16, PRR36, PTPRN2, PTPRT, PTRHD1, PTTG1, PYCR1, RAB17, RAB19, RAB3B, RAC3, RAD51AP1, RALGAPA2, RAP1GAP, RAPGEF5, RCC1, REPS2, RGS10, RHPN1, RIMKLA, RNF43, ROPN1B, RPGRIP1, RPL22L1, RPRML, RRM2, RTN4RL2, SAMD5, SBK1, SCIN, SDK1, SERGEF, SERPINA11, SFRP4, SGO1, SH3RF1, SHISA8, SIM2, SKA1, SKA3, SLC10A5, SLC17A4, SLC19A1, SLC25A10, SLC25A48, SLC35D4, SLC35F3, SLC38A11, SLC43A1, SLC45A2, SLC51A, SLC7A1, SLC7A11, SLCO1A2, SLIT1, SMIM22, SMIM28, SMKR1, SMOC2, SMPDL3B, SP5, SPC24, SPINK1, SPON2, SPZ1, STEAP4, STIL, STRIT1, STX19, SYBU, SYP, TBC1D30, TDRD1, TFF3, TGM3, THBS4, TICRR, TK1, TMEM132A, TMEM144, TMEM178A, TMEM210, TMSB15A, TMTC4, TOP2A, TOX3, TPX2, TRIM36, TRIP13, TROAP, TRPM4, TSACC, TSPAN1, TSPAN13, TTC36, TTK, TUBB2A, TUBB3, TWIST1, TXLNB, UAP1, UBE2C, UBE2T, UCK2, UGT2B4, ULBP1, UNC5A, VSTM2A, VSTM2L, YPEL1, ZDHHC23, ZFP69B, ZIC2, ZIC5, ZMYND10, ZNF30, ZNF511, ZNF695, ZP1, ZP3
